Paper: PMC8266365 (part 3 of 3)
Source: Rummagene, which extracts columns of genes from supplementary tables. Genes are given as human symbols even where the study used another organism, and not in the table's order.

Column: aging-13-203194-s003.xls-Methylation_Sites_Analyses-Development-altered_Region_Set_Enrichment_Testing
Caption: eight distinct primary tissues (spleen, lung, muscle, stomach, kidney, brain, heart, and skin; see **Supplementary Table 1**)
Genes (66): CD164 GOLM2 PPP1R16B SNX9 PAWR HOXB4 DDR1 RBPMS TBX5 CENPF P2RX6 TJP1 USP10 ALKBH3 CRADD SCD5 ELAC2 BASP1 ZHX1 MIB1 PRKG1 HRC BCO1 FGF18 ARSG CCNF CDCA2 NAT10 SLC66A2 IL6ST SCGN MN1 STRA6 UBE2V1 HOXB8 PLK2 TUBB2B PPP1R17 TBC1D23 ALOX12 DEPDC1 DST FBXO28 GLB1 FXN DIRAS3 ACOT11 DAW1 TIPARP MGP SDC2 FEM1C SGCE GRIA2 ESYT3 PDLIM5 CXADR GNAS CLEC3B ENPP2 AIG1 KLF14 RFC3 SMARCAD1 CLOCK GAP43

Column: aging-13-203194-s003.xls-Methylation_Sites_Analyses-Unnamed_15
Caption: eight distinct primary tissues (spleen, lung, muscle, stomach, kidney, brain, heart, and skin; see **Supplementary Table 1**)
Genes (19): CYFIP1 PITPNM3 CDH1 KLK13 MUC17 SLC66A2 PDGFB JPH3 UCKL1 KCNC4 SNX8 CSNK1D CYP2E1 KRT20 GPR68 RPS6KL1 PRDM12 GPR15LG PPP1R16B

Column: aging-13-203194-s003.xls-Methylation_Sites_Analyses-Age-altered_Region_Set_Enrichment_Testing
Caption: eight distinct primary tissues (spleen, lung, muscle, stomach, kidney, brain, heart, and skin; see **Supplementary Table 1**)
Genes (20): HOXB8 USP10 SNX8 CSNK1D NAT10 TUBB2B CLEC3B RXRA GNAS JPH3 ABCA3 DDR1 ESYT3 SLC66A2 SCGN RAPGEF1 P2RX6 BCO1 TCF15 ALOX12
